Paper: PMC6766952
Gene lists read by software from the paper's tables and supplementary files (Rummagene). Names were converted to human gene symbols, whatever the organism studied; row order is not kept.

Column: BJH-184-676-s002.docx-0-Supplementary_Table_1_Type_3_Histone_Genes
Caption: Mutations affecting key modifiable histone type 3 (H3; Table **SI**)  Table SI. Type 3 histone genes  Click here for additional data file
Genes (18): H3C14, H3C2, H3C3, H3C13, H3C8, H3C1, H3C6, H3C7, H3C10, H3-7, H3C15, H3C11, H3-3B, H3-5, H3-3A, H3C12, H3-4, H3C4

Column: BJH-184-676-s002.docx-0-Unnamed_2
Caption: Mutations affecting key modifiable histone type 3 (H3; Table **SI**)  Table SI. Type 3 histone genes  Click here for additional data file
Genes (12): H3C8, H3C10, H3C11, H3C3, H3C2, H3-4, H3C12, H3C1, H3C4, H3C7, H3-3A, H3C6
